Paper: PMC11707069
Gene lists read by software from the paper's tables and supplementary files (Rummagene). Names were converted to human gene symbols, whatever the organism studied; row order is not kept.

Column: 41598_2024_Article_84170.nxml-Table_4-No; 41598_2024_Article_84170.nxml-Table_7-NO
Genes (6): MSH5, GPANK1, C6orf47, CLIC1, PRB3, BAG6
